Paper: PMC8529196
Gene lists read by software from the paper's tables and supplementary files (Rummagene). Names were converted to human gene symbols, whatever the organism studied; row order is not kept.

Column: Table_3.docx-0-initial_alias; Table_3.docx-0-converted_alias; Table_3.docx-0-name
Caption: samples from 35 PTC patients. The statistical results are shown in Figure 3a and **Table S3**  Click here for additional data file
Genes (32): BRAF, CHD3, CPAMD8, CT45A5, DLL3, DNAH9, E2F5, FIZ1, FOXE1, GRIK4, HES7, HLA-G, HMGA2, HNRNPUL2, KDM6B, MAML1, MAP3K4, MAPK3, MDC1, MMP28, MRI1, MUC5B, NCOR2, NOTCH3, PCNT, PKD1, PODN, PRDM13, RERE, RTN1, SPTBN5, VEGFA

Column: fonc-11-722814.nxml--Recurrence
Caption: found different altered genes through different group methods, and the genes are listed in **Table 2**  List of aggressive PTC special mutated genes by fisher’s test in different groupsGene nameMDC1EGFRNCOR2ITGAXRBL2FIZ1PDGFB
Genes (8): DLL3, FIZ1, FOXO1, MUC6, NOTCH1, PCDHB9, RBL2, RTN1

Column: fonc-11-722814.nxml--Extra-thyroidal_invasion
Genes (5): FOXE1, FOXO1, GRIK4, HNRNPUL2, PRDM13

Column: fonc-11-722814.nxml--Unnamed_4
Genes (7): EGFR, FIZ1, ITGAX, MDC1, NCOR2, PDGFB, RBL2
